Paper: PMC6367716 (part 23 of 23)
Gene lists read by software from the paper's tables and supplementary files (Rummagene). Names were converted to human gene symbols, whatever the organism studied; row order is not kept.

Column: NIHMS1516330-supplement-8.xlsx-SvP_-_Langerhans-Unnamed_0
Caption: anatomic sites, utilizing differential gene expression analysis (Figure 5; Experimental Procedures; Tables S5 and **S6**)
Genes (184): ACTG1, ADIRF, AIF1, ALOX5AP, AP2B1, AP3S1, APOL6, ATP2B1, ATP5F1E, ATP5ME, ATP5MJ, B2M, BHLHE41, C1orf21, CAP1, CAPN2, CBX3, CCM2, CD1E, CD207, CD37, CD9, CD99, CDC123, CGAS, CHMP1B, CHMP3, CKMT1A, CLEC7A, CNFN, COX20, COX4I1, COX7B, CPVL, CSF1R, CST3, CST6, CXCR4, EEF1A1, EEF1B2, EIF4A3, FABP5, FAM107B, FAM25A, FCGR2B, FKBP11, FTH1, FTL, FXYD5, GPR15LG, H4C3, HDGF, HLA-C, HLA-DPA1, HLA-DPB1, HLA-DQA1, HLA-DQB1, HLA-DQB2, HLA-DRA, HLA-DRB1, HNRNPC, HPGD, HPGDS, HSPA1A, HSPE1, ID2, IER2, IFI27, IFITM2, IGFL1, INSIG1, IQGAP1, ITGB2, JAK1, JUN, KREMEN1, KRT1, KRT10, KRT14, KRT15, KRT16, KRT2, KRT5, KRT6A, LPAR6, LY6D, MAP3K13, MEF2C, MNDA, MT-ATP6, MT-CYB, MT-ND1, MT1G, MT2A, MTREX, NACA, NDRG2, NDUFB1, NMT1, NUAK2, PA2G4, PABPC1, PET100, PKIB, PLEK2, POLR2L, PPIL3, PPP1R15A, PRDM1, PRXL2C, PSMD14, PTGS2, PTMA, PUM3, RAB31, RACK1, RB1, RBP1, RGS2, RHOC, ROMO1, RPL10A, RPL11, RPL13A, RPL23A, RPL30, RPL31, RPL34, RPL36, RPL37A, RPL39, RPL7, RPL7A, RPL9, RPS15A, RPS17, RPS19, RPS2, RPS21, RPS26, RPS27, RPS28, RPS29, RPS3, RPS3A, RPS6, RPS7, RSRP1, RXRA, S100A2, S100A4, S100A6, S100A7, S100A8, S100A9, S100B, SACK1D, SCAMP1, SCPEP1, SERP1, SERPINH1, SGK1, SH3PXD2A, SH3YL1, SIGIRR, SIRAL2, SLC2A1, SPRR1B, SPRR2A, STX17, TMBIM6, TMEM14C, TMEM258, TMSB4X, TRIM29, TSPO, UBC, UCP2, UPF2, UQCRQ, VASP, VPS29, YBX1, ZWINT

Column: NIHMS1516330-supplement-8.xlsx-SvP_-_Dendritic-Unnamed_0
Caption: anatomic sites, utilizing differential gene expression analysis (Figure 5; Experimental Procedures; Tables S5 and **S6**)
Genes (171): ABI3BP, ACTB, ADRB2, ANKRD12, ANXA2, APOE, ARPC3, ARPC5, ATOX1, ATP1B1, ATP2B1, ATP5MK, B2M, BNIPL, CARD18, CCL27, CCL4L2, CCND2, CD1E, CDKN1B, CEBPD, CFL1, CHD1, CHI3L1, CKB, CLN8, CNN3, COX6C, COX7A2, COX8A, COXFA4L2, CST6, CXCR4, DAZAP2, DDIT4, DGAT2, DIS3, DMKN, DNAJB2, DUSP2, EEF1A1, EGLN3, EIF4A3, ERN1, ESCO2, EVA1C, FABP5, FBXO27, FOS, FUS, GADD45B, GNAL, GPX3, GSPT1, HCAR3, HLA-DPA1, HLA-DQA1, HLA-DQA2, HLA-DRB1, HLA-DRB5, HMOX1, ID2, IDS, IER2, IFI27, IFITM3, IL34, JMJD1C, JUN, JUNB, KDM5A, KLF4, KPLCE, KRT15, KRT6A, LGALS1, LGALS2, MIS18BP1, MT-ATP6, NAP1L1, NCKAP5, NDUFA11, NDUFB9, NFKBIE, NOP53, NUAK2, OLFM2, PABPC1, PABPC4, PCNT, PDK4, PFDN2, PFN1, PIP5K1A, PKM, PLK3, PNRC1, POLR2L, POMP, PPP1R15A, PPP1R16A, PRDX1, PSMB9, PSME2, PTN, RAB11FIP1, RASAL2, RGS1, RNASET2, RPL11, RPL13, RPL13A, RPL15, RPL23, RPL23A, RPL24, RPL26, RPL27A, RPL29, RPL30, RPL31, RPL5, RPL9, RPS12, RPS13, RPS15A, RPS17, RPS2, RPS20, RPS23, RPS24, RPS25, RPS26, RPS3, RPS3A, RPS4X, RPS8, RYK, S100A10, S100A11, S100A6, S100A7, S100A8, S100A9, SEC61G, SERF2, SERTAD4, SH3BGRL3, SH3GL1, SLC2A3, SLC40A1, SNRPG, SOCS3, SPAG9, SPCS3, STX5, SYNJ2BP, TIMM8A, TIMP1, TMSB10, TNFAIP3, TPT1, TUBA1B, TUBB, UBE2L6, VAMP8, YBX1, YWHAE, ZFP36, ZNF652, ZNF791

Column: NIHMS1516330-supplement-8.xlsx-SvP_-_T_cells-Unnamed_0
Caption: anatomic sites, utilizing differential gene expression analysis (Figure 5; Experimental Procedures; Tables S5 and **S6**)
Genes (516): ACAT2, ACTB, AGO3, AHI1, ANKRD12, ANKRD28, ANLN, ANP32B, ANP32E, ANXA1, ANXA5, AP2B1, APOBEC3C, APOE, ARL6IP1, ARPC2, ARPC5, ASF1B, ASPM, ATAD2, ATG12, ATOX1, ATP5F1A, ATP5F1B, ATP5IF1, ATP5MC2, ATP5MF, ATP5MJ, ATP5PF, ATP6V0D1, AURKA, AURKAIP1, AURKB, BANF1, BARD1, BIRC5, BLOC1S6, BORCS7, BUB3, BUD31, C12orf75, C1orf162, CACYBP, CALM2, CALM3, CALML5, CALR, CAPZA1, CARHSP1, CAVIN3, CBR3, CBX3, CCL20, CCL27, CCL3, CCL4, CCNA2, CCNB2, CCT3, CCT8, CD2, CD3D, CD44, CD52, CD58, CD74, CDC20, CDCA2, CDCA3, CDCA5, CDCA7, CDCA8, CDK1, CDKN3, CENPA, CENPE, CENPF, CENPK, CENPL, CENPM, CENPN, CENPU, CENPW, CEP15, CEP55, CEP68, CFL1, CGAS, CIAO2A, CKAP2L, CKMT1A, CKS1B, CLEC2B, CLNS1A, CLSPN, CMSS1, COPE, CORO1A, COX5A, COX6A1, COX6B1, COX8A, COXFA4, CRIP2, CRIPT, CSDE1, CSNK2B, CST6, CSTA, CWC25, CWC27, CXCR4, CYSLTR1, DCAF13, DCTN3, DDX39A, DDX46, DHFR, DIAPH3, DLGAP5, DMKN, DNAJB11, DNAJC15, DNAJC9, DNMT1, DUSP1, DUT, DYNC2I2, EEF1A1, EID1, EIF1B, EIF5B, ELOB, ELOVL5, EMG1, ENY2, ERH, ESCO2, ETFB, F2R, FABP5, FAM111B, FAM174C, FBXO5, FEN1, FKBP1A, FKBP8, FOS, FTH1, GADD45B, GADD45G, GAPDH, GAS2L1, GBP2, GGH, GINS2, GLRX, GMNN, GNG5, GPX4, GSTO1, GTF3C6, GTSE1, GZMA, GZMB, H1-2, H1-3, H1-4, H1-5, H2AZ1, H2AZ2, H2BC15, H3-3A, H4C3, HADH, HAT1, HIF1A, HINT1, HJURP, HLA-B, HLA-DMA, HLA-DPA1, HLA-DPB1, HLA-DQA2, HLA-DRA, HLA-DRB5, HMGB1, HMGB2, HMGB3, HMGN2, HMGN3, HMMR, HNRNPA3, HNRNPC, HNRNPF, HPGD, HSPA6, HSPD1, HSPE1, HSPH1, IDS, IER2, IFI16, IFI27, IFI27L1, IFI27L2, IFI35, IFI6, IL7R, ILF2, IRAG2, ITGB3BP, ITM2B, JUNB, KIF20B, KIF22, KIF23, KIF2C, KLC3, KLF6, KLRB1, KNL1, KPNA2, KPNA6, KRT1, KRT10, KRT15, KRT2, KRTDAP, LAS1L, LGALS7, LGALS7B, LIMA1, LITAF, LMNB1, LPAR6, LSM2, LSM3, LSP1, LTB, LY6E, MAD2L1, MAGEH1, MAGOH, MBIP, MCM3, MCM7, MED10, MED4, MFAP1, MGST1, MKI67, MND1, MPST, MRPL12, MRPL18, MRPL20, MRPL37, MRPL50, MRPL52, MSN, MT-ATP6, MT-ND5, MT1E, MT2A, MTHFD2, MXD3, MYL6, MYL6B, MYO9A, MZT1, NAA38, NACA, NASP, NCAPG, NDC80, NDUFA12, NDUFA13, NDUFA6, NDUFB1, NDUFB3, NDUFB9, NDUFC2, NDUFS6, NDUFV2, NEIL2, NFIC, NFKBIA, NME1, NOP53, NOP58, NPM1, NTRK2, NUCB2, NUCKS1, NUDT1, NUDT21, NUDT5, NUF2, NUP107, NUP37, NUSAP1, PA2G4, PARK7, PCLAF, PCNA, PCSK7, PDCD4, PDCL3, PERP, PFN1, PHF19, PIN1, PKM, PNRC1, POLR2K, POMP, POP4, PPIA, PPP1R2, PRDX1, PRDX3, PRDX5, PRIM1, PRPF40A, PRRC2B, PSMA1, PSMA3, PSMA4, PSMB1, PSMB8, PSMB9, PSMD12, PSMD13, PSMD7, PSMD8, PSME2, PTMA, PTMS, PTP4A2, PTTG1, RAB27A, RAC1, RAC2, RACGAP1, RAD51AP1, RAN, RANBP1, RARG, RBBP8, RBM3, RBM8A, RCC2, RNASEH1, RNASEH2A, RNASEH2B, RNASEH2C, RNPS1, RPA3, RPL10, RPL11, RPL12, RPL13, RPL13A, RPL14, RPL17, RPL18, RPL19, RPL21, RPL23A, RPL24, RPL26, RPL27, RPL27A, RPL28, RPL3, RPL30, RPL31, RPL32, RPL34, RPL35A, RPL4, RPL41, RPL5, RPL6, RPL7, RPL7A, RPL8, RPL9, RPLP2, RPS12, RPS13, RPS14, RPS15A, RPS17, RPS18, RPS2, RPS20, RPS25, RPS26, RPS27, RPS27A, RPS27L, RPS29, RPS3, RPS3A, RPS4X, RPS5, RPS6, RRM1, RRM2, RSL24D1, RTF2, S100A7, S100A8, S100A9, SAE1, SAMSN1, SARAF, SDF2L1, SERBP1, SET, SFXN1, SGO2, SH3GLB1, SINHCAF, SIVA1, SKA2, SLC20A1, SLC25A5, SLIRP, SMAD5, SMC2, SMC3, SMC4, SNRPB, SNRPC, SNRPD1, SNRPE, SNRPF, SNRPG, SNU13, SOD1, SOX4, SPC25, SPCS2, SQOR, SQSTM1, SRA1, SREK1, SRP14, SRP9, STMN1, STMN3, SUB1, SUMO2, SYTL1, TARDBP, TARS1, TBC1D10A, TCERG1, THG1L, THRAP3, TK1, TMED9, TMEM258, TMSB10, TMSB4X, TNPO3, TOMM7, TOP2A, TPI1, TPM4, TPR, TPT1, TPX2, TRADD, TRMT13, TSC22D3, TTF2, TUBA1B, TUBA1C, TUBB, TXNIP, TYMS, U2AF2, UBA52, UBB, UBE2C, UBE2L3, UBE2L6, UBE2N, UBE2S, UBE2T, UQCRC1, USP1, UTP11, VMA21, VPS25, VPS36, WDR83OS, WEE1, WNT10A, XRCC5, XRCC6, YEATS4, ZBED2, ZCCHC10, ZDHHC12, ZFP36, ZFP36L1, ZFP36L2, ZMPSTE24, ZNF207, ZNF593, ZWINT

Column: NIHMS1516330-supplement-8.xlsx-TvP_-_Langerhans-Unnamed_0
Caption: anatomic sites, utilizing differential gene expression analysis (Figure 5; Experimental Procedures; Tables S5 and **S6**)
Genes (400): ACADVL, ADIRF, AHNAK, AKIRIN2, ALDOA, ALOX5AP, ANXA1, AP2M1, APOE, APOL6, ARF5, ARF6, ARID4A, ARL4A, ARPC5, ASAH1, ASPN, ATP5F1E, ATP5ME, ATP5MF, ATP5MG, ATP5MJ, ATP5MK, B2M, BBC3, BHLHE41, BLOC1S6, C12orf75, CA2, CALML3, CALML5, CARD19, CBX3, CCDC43, CCL27, CCND3, CD1E, CD37, CD52, CD55, CD59, CD74, CD99, CDC42EP3, CDV3, CEBPD, CHCHD2, CHLSN, CHMP3, CKLF, CKMT1A, CKS2, CLEC7A, CLTB, CNFN, COX20, COX6C, COX7A2, COX7B, COX7C, CPVL, CREBBP, CRY1, CSF1R, CSTA, CTNND1, CXCL14, CXCR4, CYP1B1, DBI, DHCR7, DMAC2L, DMKN, DSP, DUSP10, DYNC1I2, E2F4, EEF1A1, EEF2, EEF2K, EHF, EIF1, EIF2S2, EIF3D, EIF3H, EIF3J, EIF3L, EIF4A1, EIF4A2, ELOA, EMC7, EPOP, EPSTI1, ERF, EXOSC3, EZR, FABP5, FAM107B, FAM25A, FAU, FBXL15, FBXL5, FCGR2A, FCGRT, FILIP1L, FKBP11, FOXN3, FSCN1, FXYD3, FXYD5, FYN, GABARAPL2, GLUD1, GNA15, GPNMB, GPR15LG, GSN, GSPT1, GTF2B, GTPBP4, GZMA, H3-3B, H4C3, HBS1L, HCAR2, HCAR3, HERPUD1, HLA-B, HLA-C, HLA-DPB1, HLA-DQB1, HLA-DRB5, HMG20B, HNRNPA1, HNRNPDL, HP1BP3, HPGDS, HSPA1B, HSPA8, ICAM3, ID2, IDH3G, IFI27, IFITM2, IFITM3, IGFL1, IQGAP1, ITGB2, ITSN2, KDSR, KLF4, KLF6, KLHL21, KMT2E, KREMEN1, KRT16, KRT17, KRT2, KRT5, KRT6A, KRTDAP, LIG1, LITAF, LMNA, LPAR6, LST1, LY6D, LYZ, MAP2K1, MAP2K3, MAP3K13, MAP3K8, MAPKAPK3, MAZ, MED10, MEF2C, MEGF9, MESD, METAP2, MKI67, MLF2, MRPL20, MT-CO1, MT-CO3, MT-ND1, MT-ND2, MT-ND3, MT1G, MTREX, MVD, MXI1, MYADM, MYC, N4BP2L1, NAA38, NARS1, NCBP2AS2, NDRG2, NDUFA1, NDUFA3, NDUFB1, NDUFS5, NECTIN2, NFE2L2, NFKBIA, NFKBID, NFKBIE, NFKBIZ, NMT1, NPIPB5, NSD3, NUAK2, NUCLEOLIN, OAZ1, OLFM2, OXA1L, PA2G4, PABPC1, PARP14, PCLAF, PDGFA, PDZK1IP1, PER1, PERP, PET100, PFKP, PFN1, PIH1D1, PIM2, PIM3, PKIB, PKM, PLAUR, PNRC1, POLR2L, POSTN, PPDPF, PPIA, PPP1R10, PRKCB, PRP4K, PRXL2C, PSMB9, PSMD14, PSME1, PTGS2, PTMA, PTP4A2, PYCARD, RAB32, RABGGTB, RACK1, RB1, RBM5, RCAN1, RCN1, RFC1, RGCC, ROMO1, RPL10, RPL10A, RPL11, RPL13, RPL13A, RPL15, RPL18A, RPL21, RPL23, RPL27, RPL28, RPL3, RPL34, RPL35, RPL35A, RPL36, RPL36A, RPL37, RPL37A, RPL38, RPL39, RPL4, RPL41, RPL6, RPL7, RPL8, RPLP0, RPLP2, RPS11, RPS12, RPS15, RPS2, RPS20, RPS21, RPS23, RPS25, RPS26, RPS27, RPS28, RPS29, RPS3, RPS3A, RPS4X, RPS5, RPS6, RPS8, RPS9, RRM1, RSL1D1, RSRP1, S100A11, S100A2, S100A6, S100A7, S100A7A, S100A8, S100A9, SAC3D1, SACK1D, SCAMP1, SCPEP1, SDE2, SERP1, SERPINB4, SERPINH1, SERTAD1, SGMS2, SLC18A2, SLC1A5, SLC25A33, SLC25A6, SLC38A1, SLC39A10, SLC3A2, SLC71A1, SLIRP, SNCA, SNRPE, SNRPG, SOCS3, SPI1, SPRR1B, SPRR2A, SPRR2D, SPRR2E, STX17, TAGLN2, TCEAL9, TGFB1, TK1, TMA7, TMBIM6, TMEM14C, TMEM243, TMEM256, TMEM258, TMSB10, TMX4, TOMM7, TOR1AIP2, TPT1, TRA2B, TRAF4, TRIM22, TRIM29, TRPM4, TSC22D1, TSC22D3, TSC22D4, TSPAN13, TUBB2A, TUBB6, TXN, TXNDC17, TYMS, UBA52, UBE2C, UBE2G1, UBE2S, UBL3, UBL5, UPF2, UQCR10, UQCR11, UQCRQ, UTP14A, VPS29, WASF2, WDR59, WNT4, WWOX, XAF1, YBX3, YTHDC1, ZBTB7B, ZC3H12A, ZC3H12C, ZFAND5, ZFP36, ZFP36L2, ZWINT

Column: NIHMS1516330-supplement-8.xlsx-TvP_-_Dendritic-Unnamed_0
Caption: anatomic sites, utilizing differential gene expression analysis (Figure 5; Experimental Procedures; Tables S5 and **S6**)
Genes (328): ABI2, ACADVL, AEBP1, AHCTF1, AHDC1, AHNAK, AIF1, AKAP12, ALOX5AP, ANKRD28, APOD, APOE, ARID4A, ARID4B, ASPA, ATF3, ATP2B1, ATP5F1E, ATP5MF, ATP5PF, AVPI1, BACE2, BBC3, BGN, BNC2, BNIP3, BTG1, C11orf96, C1QTNF12, C1orf21, CALD1, CAMK1D, CAPN3, CAV1, CAV2, CAVIN3, CBX4, CCDC186, CD55, CD83, CDC42EP3, CDCA4, CEP72, CLIC1, CLU, COBLL1, COL27A1, COL6A2, CORO1C, COX7B, COX8A, CRABP1, CRIP1, CRIP2, CRYAB, CRYM, CSRNP1, CST3, CTDSP2, CTSF, CYBA, CYBRD1, CYGB, CYSTM1, DAPL1, DCT, DIPK2A, DKK3, DLK1, DUSP14, DUSP2, EDNRB, EEF1A1, EEF2, EFNB2, EIF4B, EPCAM, EPOP, EPS8L1, EPS8L2, ERF, ERRFI1, EXTL2, EZR, FABP5, FARP1, FASN, FBL, FBXO32, FCER1G, FCGBP, FGFBP2, FLNA, FLNB, FMN1, FOSB, FOXC1, FOXO3, FRZB, FSCN1, FTL, G3BP2, GADD45A, GADD45B, GAS2L1, GLUD1, GNAL, GPBP1, GPM6B, GPR157, GPSM2, GPX2, GSN, HACD1, HAPSTR1, HDAC5, HLA-DQB2, HLA-DRA, HMG20B, HOXC9, HSD17B14, HSF1, HSP90B1, ID4, IDS, IFI27, IFITM3, IGFBP7, IGSF6, IL34, INPP4B, IRF2BPL, IRX3, ITGAV, JAG2, JUNB, JUND, KCMF1, KDM2A, KIF21A, KIT, KLF4, KLF6, KLF9, KRT15, KRT16, KRT6A, KRT80, KRTDAP, LGALSL, LSAMP, LY6D, MACROH2A2, MAFF, MAP1LC3A, MARCHF6, MATN2, MCOLN3, MED26, MFSD12, MFSD2A, MIA, MIS18BP1, MITF, MLANA, MLPH, MMP17, MOK, MPP7, MRPS27, MTHFD1, MTSS1, MTURN, MXI1, MYADM, MYL12A, MYO10, MYO1B, N4BP2L1, NACA2, NAV1, NCCRP1, NDUFB1, NFKB2, NFKBIA, NFKBIE, NHSL1, NHSL3, NOB1, NOP53, NPIPB5, NSG1, NTRK2, OAZ2, OCA2, OLFM2, OSTM1, PABPC1, PABPC4, PAX3, PCDH7, PCSK1N, PEG10, PELI1, PER1, PFKL, PHYHIP, PIM3, PLAAT3, PLP1, PLPPR4, PNMA1, PNRC1, POMP, POSTN, PPP2R5A, PPTC7, PRELP, PRR7, PRRC2B, PSMA4, PSME2, PTMS, PTN, PYCARD, QDPR, RAB11FIP1, RAB5B, RAB6A, RACK1, RBX1, RFX2, RGS3, RNF187, RPL10A, RPL13, RPL13A, RPL15, RPL23A, RPL3, RPL4, RPL5, RPL7, RPL9, RPLP0, RPS12, RPS2, RPS27A, RPS3, RPS3A, RPS4X, RPS5, RPS6, RPS7, RPS9, RRAD, RSF1, RYK, S100A1, S100A11, S100A2, S100A4, S100A6, S100A7, S100A8, S100A9, SCEL, SEC61G, SELENOM, SEMA5A, SEPTIN4, SERPINE2, SGCE, SGMS2, SH3BGRL3, SH3D19, SH3YL1, SLC24A5, SLC25A25, SLC25A6, SLC2A1, SLC38A1, SLC7A8, SNRPF, SNX9, SOCS3, SPTBN1, SSBP2, ST6GALNAC2, STXBP6, TANK, TBC1D16, TCF12, TENT5C, TFAP2B, TGFB1, TGFB1I1, TGFBR3, TINAGL1, TLE1, TMEM91, TMSB10, TNFAIP3, TOB2, TPM2, TPM3, TPPP3, TRIB2, TRIM2, TRPM1, TRPM4, TSC22D1, TSC22D3, TSPAN5, TTC38, TYROBP, TYRP1, VIM, WEE1, WFDC2, YBX1, ZBTB16, ZC3H12A, ZFP36, ZFP36L1, ZFP36L2, ZNF57, ZNF704

Column: NIHMS1516330-supplement-8.xlsx-TvP_-_T_cells-Unnamed_0
Caption: anatomic sites, utilizing differential gene expression analysis (Figure 5; Experimental Procedures; Tables S5 and **S6**)
Genes (124): ACTB, ANXA1, APCDD1, ARPC3, ARPC5, ATP5MC3, BBC3, BIRC5, BRD2, BSG, BTG1, CAMK2G, CD3D, CITED2, CKS1B, COPE, CORO1A, COX5A, COXFA4, CTTNBP2NL, CXCR4, DMKN, DNAJB11, DUSP2, EEF1A1, EHD4, ELOB, EPN2, FABP5, FBXO33, FILIP1L, GZMA, GZMB, H1-2, H3-3A, HLA-B, HLA-DMA, HLA-DPA1, HLA-DRA, HLA-DRB5, HMGB1, HNRNPUL1, HSF2, HSP90B1, HSPA6, HUWE1, IFI16, IFI27, IFI27L2, INTS6, JUNB, KLF6, KLHL21, KRT6A, LSM2, LTB, MAD2L1, MRPL41, MZT2A, NDUFA2, NDUFB3, NOP53, NUCKS1, PARK7, PCLAF, PDIA6, PNISR, PNRC1, POLR2A, POLR2L, POMP, PSMA4, RAB27A, RGCC, RGS1, RNASEH2C, RPL10, RPL12, RPL13, RPL13A, RPL21, RPL27A, RPL3, RPL30, RPL34, RPL7, RPL8, RPL9, RPS12, RPS2, RPS20, RPS27A, RPS27L, RPS3, RPS3A, RPS4X, RPS6, RPS9, RSRP1, S100A2, S100A7, S100A8, S100A9, SARAF, SNAPC2, SNRPG, SNTB2, SOCS1, TLE4, TNFAIP3, TPT1, TRA2B, TRAPPC1, TSC22D3, TSPYL2, TXNIP, UBE2C, UBE2N, UQCRQ, WNT10A, ZBTB16, ZFP36, ZFP36L2, ZNF580
